Paper: PMC10657707
Gene lists read by software from the paper's tables and supplementary files (Rummagene). Names were converted to human gene symbols, whatever the organism studied; row order is not kept.

Column: jad-96-jad230559-s004.xlsx-Sheet1-23_candidate_genes_of_MI
Caption: in the MI dataset, and 31 candidate genes were obtained in the AD dataset (**Supplementary Table 5**)  Supplementary Table 5  Click here for additional data file
Genes (18): CH25H, CRTAM, DOCK4, EFEMP1, EOMES, FCGR2A, GABARAPL1, GADD45A, IL1R2, ITLN1, JDP2, MEST, MGP, PDE4B, POP5, RGS1, SYTL3, ZFP36

Column: jad-96-jad230559-s004.xlsx-Sheet1-31candidate_genes_of_AD
Caption: in the MI dataset, and 31 candidate genes were obtained in the AD dataset (**Supplementary Table 5**)  Supplementary Table 5  Click here for additional data file
Genes (25): ASAH2B, BHLHE22, BRD9, C11orf97, C14orf119, CRYBA2, CXCR4, ELMO1, GPER1, HDAC7, HLA-DRB4, HVCN1, MAEL, NUDT2, PCDHAC2, PCYOX1L, PDE6H, PLA2G4A, RGS1, RIIAD1, SDR16C5, SLC7A2, SST, WDR70, ZNF415

Column: jad-96-jad230559-s005.xlsx-Sheet1-degree_of_nodes_in_PPI_network_for_AD
Caption: screen core nodes in MI with degree ≥8 and in AD with degree ≥6 (**Supplementary Table 6**)  Supplementary Table 6  Click here for additional data file
Genes (721): ABT1, ACACB, ACKR3, ACOT7, ACSF2, ACTL6B, ACTR10, ADAM23, ADCYAP1, ADGRL4, AEBP1, AHNAK, ALAS1, ALDOA, AMPH, ANAPC13, ANGPT2, ANKMY2, ANKRD13D, ANKRD34C, ANKRD36B, ANKRD39, ANLN, ANO3, ANP32B, ANXA6, AOC3, AP2M1, AP2S1, AP3M2, APEX1, APLNR, APOO, ARHGEF40, ARPC1A, ASAH2B, ASNS, ATL1, ATOH7, ATOX1, ATP1A1, ATP2A2, ATP5F1A, ATP5F1B, ATP5F1C, ATP5MC3, ATP5MJ, ATP6AP1, ATP6V0B, ATP6V1B2, ATP6V1E1, ATP6V1G2, ATP6V1H, ATP8A2, ATP8B1, ATRNL1, BAG3, BCAS1, BCAS2, BCL6, BDNF, BEX4, BHLHE22, BLVRB, BRD9, BSN, C14orf119, C2orf80, CA10, CACNA2D3, CACNG3, CALB1, CALM1, CALY, CAMK1G, CAP2, CAPNS1, CAPRIN2, CARTPT, CASD1, CASP6, CCDC152, CCK, CCKBR, CCNA1, CCT2, CCT4, CCT7, CDC37, CDC40, CDH12, CDH18, CDK5, CDK7, CHAF1B, CHCHD2, CHCHD6, CHGB, CHP1, CHRM1, CITED1, CLBA1, CLCN4, CLDN15, CLEC2L, CLIP3, CLPP, CLTC, CMBL, CMSS1, CNOT10, COG7, COL1A2, COL27A1, COL5A3, COMMD1, COMMD9, COPS3, COPS4, COPS5, CORO1A, COX7B, COXFA4, CPNE6, CRB2, CRMP1, CRYBA2, CRYM, CSNK2B, CSPG4, CSRNP1, CUL1, CXCL1, CXCR4, CYC1, CYYR1, CZIB, DCLK1, DDIT4, DDIT4L, DDX1, DDX10, DDX25, DDX41, DDX59, DHCR24, DHRS7B, DMAP1, DMXL2, DNAJC6, DNM1, DNM3, DNTTIP1, DOCK3, DPP6, DPY30, DTNA, DUSP4, DYDC2, DYNC1I1, DYNLL1, EBF1, EEF1A2, EFCAB7, EGR1, EIF2B3, EIF3C, EIF3D, EIF3G, EIF3H, EIF3K, ELAVL3, ELMO1, EMC4, EMC9, EMX2, ENC1, ENDOG, ENO2, EOLA1, EOLA2, EPB41L3, EPDR1, ERBIN, ERC2, ERICH3, ERLEC1, ESAM, EXOC8, EXOSC5, EZR, FAM107B, FAM162A, FAR2, FAT1, FBXW12, FGF12, FGF13, FGFR3, FGR, FH, FHL2, FIBP, FIG4, FKBP1B, FOXC1, FOXD1, FSD1, FUCA1, FXYD6, GABARAPL1, GABRA1, GABRA4, GABRA5, GABRD, GABRG2, GAD1, GAPDH, GATB, GBP1, GDA, GFAP, GHITM, GIMAP7, GJA1, GJA4, GJB2, GLIS3, GLO1, GLOD4, GLRB, GLRX, GLS, GLS2, GLUL, GNAS, GNG2, GNG3, GOLT1A, GOT1, GOT2, GPER1, GPHN, GPI, GPR158, GPR22, GPRASP1, GRAMD1C, GRAMD2B, GRIA1, GRIN1, GRTP1, GTF2B, GUCY1B1, HACL1, HAGH, HDAC7, HIF3A, HIGD1B, HIKESHI, HINT1, HIPK2, HOPX, HPRT1, HSP90AB1, HSP90B1, HSPA12A, HSPB3, HVCN1, HYAL1, HYLS1, IARS1, ID3, ID4, IDH3B, IDH3G, IGFBPL1, IK, IMMT, IMPDH2, INA, ITFG2, ITGA6, ITGB5, ITPKB, JAZF1, KBTBD11, KCNA1, KCNE4, KCNIP4, KCNJ10, KCNQ5, KCNV1, KDM1A, KHDC1, KIAA0513, KIF1C, KIFAP3, KLF15, KLF4, LAMB2, LAMP5, LAMTOR2, LARGE1, LATS2, LDB2, LDHA, LFNG, LIFR, LMBRD2, LRFN5, LRP4, LRRC32, LRRC4, LRRC49, LRRTM1, LSM7, LSR, LYPD6B, MAEL, MAGED1, MAL2, MAP2K1, MAP2K4, MAP7D2, MAPK9, MAST3, MATR3, MDH1, ME3, MECOM, MECR, MEF2C, MEGF10, MICU1, MIF, MKKS, MKNK2, MLIP, MLLT11, MMADHC, MOB4, MPP1, MPV17, MRPL15, MRPL17, MRPL37, MRPL47, MRPS23, MRPS28, MRPS9, MSH2, MSX1, MT-ND6, MT2A, MTX2, MYG1, MYO10, MZT2B, NAA20, NACC2, NAP1L2, NAP1L5, NAPB, NCALD, NDRG4, NDUFA1, NDUFA13, NDUFA7, NDUFAB1, NDUFAF1, NDUFB5, NDUFS3, NDUFV1, NDUFV2, NECAB1, NECAP1, NEFL, NEFM, NELL1, NELL2, NEU1, NEUROD6, NFIA, NFIC, NFKBIA, NFU1, NHP2, NIF3L1, NIT2, NKX2-2, NLN, NLRC5, NME1, NME7, NMNAT2, NOMO3, NOTCH2, NPTX2, NRGN, NRIP3, NRN1, NRXN3, NSG1, NSUN6, NUDT18, NUDT2, NUP42, NVL, NWD2, OCIAD2, OLFM3, ORC3, ORC5, OSMR, OXCT1, PAIP2, PAK1, PARP2, PCDH8, PCDHAC2, PCDHGA4, PCLO, PCP4, PCSK1, PDE6H, PDK3, PEAR1, PECAM1, PFDN1, PFKM, PFN2, PGF, PGGHG, PGK1, PGM2L1, PGRMC1, PHYHD1, PI4K2B, PI4KA, PITHD1, PKN3, PLA1A, PLA2G4A, PLD3, PLK2, PLPBP, PLSCR4, PLXNB1, PMP2, PNMA2, PNMA8A, PNMA8B, PODXL2, POGLUT3, POR, PPARG, PPEF1, PPFIA4, PPIA, PPIH, PPM1E, PPME1, PPP1R14C, PPP1R7, PPP2CA, PRC1, PRKAG1, PRKCZ, PRMT7, PRR11, PSENEN, PSMA1, PSMA5, PSMB3, PSMB7, PSMC3, PSMC4, PSMC5, PSMD1, PSMD12, PSMD14, PSMD4, PSMD8, PSMG1, PTPN3, PTPRN2, PTPRT, PTRH2, PVALB, PXDC1, PYCR3, RAB11FIP3, RAB13, RAB20, RAB27B, RAB3C, RABGGTB, RAD51C, RAD9A, RALYL, RAP1GDS1, RARRES2, RASEF, RBFOX1, RBP4, RDH5, REEP1, RELL1, REPS2, RGS1, RGS4, RGS7, RHPN2, RIPOR3, RIT2, ROMO1, RPA3, RPH3A, RPP40, RRAGA, RRAGB, RSPO2, RTN3, RTN4IP1, RTRAF, RUVBL1, RWDD2B, SASH1, SCG2, SCG5, SCN2A, SCN2B, SCN3B, SCO1, SDC4, SDHB, SDR16C5, SEH1L, SELENOI, SELENOP, SEMA3F, SERPINA3, SERPINF1, SERPINI1, SERTM1, SF3B5, SGIP1, SH3GL2, SLC12A7, SLC14A1, SLC16A14, SLC16A6, SLC17A7, SLC1A6, SLC22A3, SLC25A18, SLC25A4, SLC25A5, SLC26A6, SLC27A4, SLC30A3, SLC32A1, SLC35B1, SLC35E1, SLC39A10, SLC39A12, SLC7A14, SLC7A2, SLC9A6, SLIRP, SLITRK4, SMYD3, SMYD5, SNAP25, SNAP91, SNCA, SNCB, SNRPC, SNU13, SNX10, SNX31, SOD1, SOSTDC1, SOX9, SPCS1, SPHKAP, SPOCK1, SRD5A1, SRGAP1, SRGN, SRP54, SRRM2, SST, ST6GALNAC5, STAR, STAT4, STEAP2, STMN2, STXBP1, SUCLA2, SULT4A1, SURF2, SUSD1, SUSD4, SV2B, SVOP, SYAP1, SYBU, SYN2, SYNJ1, SYT1, SYT13, SYT4, TAC1, TAFA1, TAGLN3, TARBP1, TBC1D19, TBC1D7, TBC1D9, TBL1X, TCAP, TCEAL7, TCIRG1, TERF2IP, TEX14, TFAP2C, TFEB, TGFB1I1, THYN1, TM2D2, TM2D3, TM7SF2, TM9SF2, TMEM126A, TMEM178A, TMEM200A, TMEM35A, TMEM59L, TMEM70, TMX4, TNFRSF10B, TNFRSF1A, TNS1, TOB1, TOMM20, TOMM70, TP53INP1, TPI1, TRAM1L1, TRAPPC1, TRAPPC12, TRHDE, TRIM37, TRIM56, TRMT10C, TRUB2, TSG101, TSPAN7, TSPYL5, TTC19, TTLL1, TUBA1B, TUBA1C, TUBA4A, TUBB, TUBB3, TUBB4B, TUSC3, TXNDC9, TYRP1, UBE2M, UBE2S, UBE2T, UBL7, UCHL1, UHRF1, UQCRC1, UQCRC2, UQCRFS1, USP39, VAMP7, VASP, VCAN, VPS28, VPS35, VSIG10L, VSNL1, VSTM2A, WARS1, WASHC3, WDR46, WDR7, WDR70, WWTR1, XAF1, XRCC2, XRCC6, YAP1, YJEFN3, YWHAZ, ZBTB20, ZC3H7B, ZCCHC12, ZCCHC24, ZFP36L1, ZFP36L2, ZFPM2, ZIC1, ZIC2, ZMAT4, ZNF160, ZNF217, ZNF222, ZNF365, ZNF423, ZNF488, ZNF713, ZNRD2, ZWINT

Column: jad-96-jad230559-s005.xlsx-Sheet1-degree_of_nodes_in_PPI_network_for_MI
Caption: screen core nodes in MI with degree ≥8 and in AD with degree ≥6 (**Supplementary Table 6**)  Supplementary Table 6  Click here for additional data file
Genes (277): ACKR3, ACSL1, ADGRE2, ADGRG3, ADIPOR1, ADM, AIF1, ALDH1A1, ALDH2, AMPD2, ANXA3, APOBEC3A, AQP9, ARHGEF40, ARL5B, B3GALT2, BCL10, BCL2A1, BCL3, BCL6, BST1, BTLA, C5AR1, C9orf72, CCL14, CCL20, CCL3, CCL4, CCR2, CCR5, CCRL2, CD14, CD163, CD1D, CD300LF, CD302, CD33, CD36, CD55, CD83, CD93, CDA, CDKN1A, CEBPB, CEBPD, CFP, CHI3L1, CISH, CLEC12A, CLEC1A, CLEC4A, CLEC4D, CLEC4E, CLEC7A, CMTM2, CPD, CPVL, CREB5, CRTAM, CSF1R, CSF2RB, CSF3R, CSRNP1, CSTA, CXCL1, CXCL16, CXCL2, CXCL3, CXCL8, CYP4F3, DDIT3, DEFA1, DENND2D, DMXL2, DNMBP, DOCK5, DUSP1, DUSP4, DUSP6, DYSF, EDN1, EFEMP1, EGR1, EGR3, ELOVL4, EOMES, EPAS1, EPB41L3, EREG, ETS2, FCER1G, FCGR1A, FCGR2A, FCGR3B, FCN1, FFAR2, FGL2, FGR, FN1, FOLR3, FOS, FOSB, FOSL2, FPR1, FPR2, FTH1, FURIN, GAB2, GABARAPL1, GADD45A, GADD45B, GCSAM, GEMIN5, GIMAP1, GIMAP4, GIMAP5, GIMAP6, GIMAP7, GIMAP8, GIN1, GJA1, GLUL, GNA15, GPR84, GZMA, GZMB, GZMK, H2BC21, HAL, HBEGF, HCAR3, HCK, HMG20A, HNRNPU, ICAM1, IER3, IER5, IFI30, IFNGR1, IL13RA1, IL1B, IL1R2, IL1RN, IL23R, IRAK3, IRS2, ITLN1, ITPRIP, JDP2, JUN, KCNJ2, KLF10, KLF4, LEO1, LIF, LILRA2, LILRA5, LILRB2, LILRB3, LPCAT2, LRG1, LRRK2, LY96, LYN, LYZ, MAFB, MAFF, MAP3K8, MARCKS, MBOAT2, MCEMP1, MEST, METRNL, MGAM, MGP, MME, MMP9, MNDA, MPEG1, MPP1, MS4A6A, MS4A7, MXD1, NAMPT, NCF2, NFIL3, NFKBIA, NFKBIZ, NLRP3, NOG, NR4A2, NR4A3, NRGN, OGN, P2RY13, PDE4B, PELI1, PFKFB3, PHACTR1, PILRA, PLA2G7, PLAUR, PLBD1, PLEK, PMAIP1, PPBP, PPIF, PPP1R15A, PTAFR, PTGDR, PTGS2, PTX3, PYGL, QPCT, RAB32, RGS1, RGS2, RNASE2, RPH3A, RTN1, S100A12, S100A8, S100A9, S100P, SAMSN1, SAT1, SERPINA1, SERPINB2, SGK1, SIGLEC5, SIRPA, SLC11A1, SLC15A3, SLC22A4, SLC2A14, SLC2A3, SLC31A2, SLC7A5, SLC7A7, SOD2, SPARCL1, SRGN, SULF1, SULF2, SYTL3, THBD, THBS1, TIMP2, TIPE2, TLR2, TLR4, TLR8, TM6SF1, TMEM176A, TMEM60, TNF, TNFAIP2, TNFAIP3, TNFAIP6, TP53BP2, TP53INP2, TREM1, TRIB1, TUBB2A, TULP2, TYROBP, VCAN, VNN1, VNN2, WDFY3, ZEB2, ZFP36, ZFP42, ZNF185, ZNF189, ZNF260, ZNF331
